Paper: PMC4564302
Gene lists read by software from the paper's tables and supplementary files (Rummagene). Names were converted to human gene symbols, whatever the organism studied; row order is not kept.

Column: v1.xml-Table_3-Gene
Genes (8): DBI, GABRB2, GABRB3, GAD1, GRIN2A, GRIN2B, GRIN2C, GRM1
